Gene lists read by software from the paper's tables and supplementary files (Rummagene). Names were converted to human gene symbols, whatever the organism studied; row order is not kept.

Genes (8): IFI16, IFNL3, IL24, IL27, IL31, IL33, IL34, NLRP3
Column: ijbsv21p5762s1.pdf-2-Unnamed_0

Paper: PMC12509912
